Paper: PMC6217777
Gene lists read by software from the paper's tables and supplementary files (Rummagene). Names were converted to human gene symbols, whatever the organism studied; row order is not kept.

Column: 40425_2018_432_MOESM1_ESM.docx-0-Antibody
Caption: indicative for T-cell activation (e.g. CD25 and CD69), cytotoxic activity (e.g. granzyme B and CD**1**)  Table S1. Fluorochrome-coupled antibodies and/or chemical dyes for flow cytometry. Table S2. AML-derived PBMCs (n=12) were treated with AMG 330 for three days. The median fluorescence intensity (MFI) of granzyme B (Grz B), CD107, perforin, CD69, CD137, CD25, CD154, IL2, IFNγ, and the cells’ expansion index was assessed by FACS in CD4+/CD8+ CD3+ T-cells as indicated. The association between those variables and the PBMCs’ initial frequency of HLA-DRlo cells among CD14+ cells was calculated using a Pearson correlation analysis. Abbreviations: p, p-value; r, Pearson correlation. Table S3. AML-derived PBMCs (n=12) were treated with AMG 330 for three days. The median fluorescence intensity (MFI) of granzyme B (Grz B), CD107, perforin, CD69, CD137, CD25, CD154, IL2, and IFNγ was assessed by FACS in CD4+/CD8+ CD3+ T-cells. The association between those variables and the PBMCs’ initial frequency of CD3+ T-cells was calculated using a Pearson correlation analysis. Abbreviations: p, p-value; r, Pearson correlation. (DOCX 50 kb)
Genes (14): CD14 CD33 CD34 CD4 CD40LG CD69 CD8A IDO1 IL2 KIT LAMP1 NCAM1 PTPRC TNFRSF9
